Gene lists read by software from the paper's tables and supplementary files (Rummagene). Names were converted to human gene symbols, whatever the organism studied; row order is not kept.

Genes (954): ABCC12 ABCC4 ABHD3 ABHD6 ABLIM3 ABR ABTB1 ACACB ACADS ACHE ACTMAP ADAM11 ADAM19 ADAMTS4 ADARB1 ADD2 ADGRB1 AFAP1 AGGF1 AGPAT3 AGPAT4 AGXT2 AIRIM AKAP1 AKAP11 AKAP13 AKT1S1 ALDH1A3 ALDH4A1 AMBRA1 AMER2 AMPD3 ANGPT2 ANKRD13B ANKRD26 ANKRD29 ANKRD33B ANKRD42 ANKRD50 ANKS6 ANKZF1 ANO3 ANO6 ANPEP AP2B1 APOBEC4 APPL1 ARCN1 AREL1 ARF3 ARFGAP2 ARHGEF1 ARHGEF39 ARHGEF9 ARK2N ARMC7 ARMH3 ARNT2 ARSD ARSI ASB13 ASB4 ASB6 ASPHD1 ASXL2 ATG4A ATG4D ATG9B ATOH8 ATP13A3 ATP1B4 ATP5MC2 ATXN3 ATXN7 AZI2 B3GALNT2 B4GALT1 B4GALT6 BAG4 BAK1 BAP1 BCAN BCKDK BCL2L12 BCL2L13 BCL2L14 BCL9L BDH1 BLTP2 BLZF1 BMF BMPR1B BNIP2 BORCS6 BRCC3 BRD4 BRMS1 BRPF1 BRPF3 BRSK2 C10orf105 C19orf38 C1orf210 C6orf47 CACNA1B CACNB1 CACNB3 CACNG2 CALCOCO2 CAMKV CAMSAP3 CAPZA2 CASC3 CBX7 CCDC134 CCDC85C CCDC88B CCNC CCR2 CCR5 CD248 CD300LF CD34 CD5L CD69 CDC23 CDC37L1 CDC42BPA CDC42BPG CDH5 CDIPT CDK16 CDK17 CDKN2B CDR2L CDS2 CECR2 CELSR2 CEP128 CGN CGREF1 CHAMP1 CHRM5 CHTF8 CIBAR2 CLEC16A CLIP2 CMTM4 CNGA2 CNNM1 CNTNAP1 COL11A2 COL5A1 COPS7B COPZ1 CORO1C CORO2A CORO2B COX7A2L CPSF6 CRAMP1 CRCP CRTC1 CSDE1 CSNK1G1 CSRNP1 CTDSP2 CTTNBP2 CXCL13 CYB5D1 CYP24A1 CYTH1 CYYR1 DAAM1 DAAM2 DAG1 DAZAP2 DCP1A DCTN1 DDB2 DDX42 DDX54 DGAT1 DHX33 DIDO1 DIO2 DIRAS1 DIS3 DIS3L2 DLD DLL4 DNAJA4 DNAJB2 DNAJB5 DNAJC14 DNAL4 DNM3 DOK1 DPH2 DPP9 DPYSL4 DQX1 DRAM2 DUS1L DUSP3 DUSP5 DYNLT3 EAF1 EBF4 ECE1 EDC3 EEF1G EFNA5 EIF1AD EIF2B5 EIF4EBP1 ELAC2 ELAVL1 ELL ELOVL1 EMID1 ENKUR ENPEP EPHA10 EPHA2 EPO ERBB2 ERBB3 ERMN ESRRA ESS2 ESYT1 ETV6 EVA1A EXO5 FAABTP FAM107B FAM131B FAM135B FAM174B FAM20B FAM43B FAM53C FAM78A FAM89B FAT4 FBXO10 FBXW4 FBXW8 FCHSD1 FGF14 FGFR1 FGFR2 FHAD1 FIBIN FIBP FKBP2 FLOT2 FLRT2 FLT3 FLVCR2 FMNL3 FMR1 FOXD2 FOXK2 FOXQ1 FOXS1 FRAT2 FREM1 FURIN FUT1 FUT4 GAB4 GALNT14 GALNT7 GANC GARIN2 GAS2L1 GCNT2 GDF11 GDNF GEMIN2 GFOD2 GFUS GGA2 GGT7 GINS3 GJA1 GLB1L2 GLTP GLYCTK GMEB1 GMIP GOLGA5 GOPC GORASP1 GP6 GPALPP1 GPATCH2 GPATCH8 GPC1 GPC6 GPR107 GPR153 GPR39 GPRC5C GRB10 GREB1L GRID1 GTF3C3 GTPBP2 GUCD1 H4C1 H6PD HAPLN1 HAX1 HCAR2 HCAR3 HCN1 HCN3 HCN4 HDC HDDC3 HEMK1 HINFP HMG20A HNF1B HNF4G HNRNPR HNRNPUL2 HOMER1 HOMEZ HOXB3 HOXC6 HOXD9 HPS6 HRH3 HSPA12A HTATIP2 HYCC2 IBA57 IER2 IER3IP1 IFFO1 IFNG IGSF3 IKBKG IKZF3 IKZF4 IL10RA IL16 IL2RB IL31 INTS15 INTS7 IP6K1 IPMK IPPK IRF1 IRF4 IST1 ITCH ITGA7 ITGA8 ITGA9 IYD JADE2 JADE3 JUP KANK2 KATNIP KCNA7 KCNB1 KCNC3 KCNH1 KCNH3 KCNH4 KCNH7 KCNH8 KCNIP3 KCNJ12 KCNJ9 KCNK10 KCNMA1 KCNS3 KDELR1 KDM4B KIAA0319L KIF18B KIRREL1 KLC2 KLF13 KLF16 KLHDC10 KLK5 KLRC2 KMT2C KMT5C KPNA6 KSR2 KXD1 LACTB LAMA4 LAMC2 LARP1 LDAH LDB1 LEP LFNG LGI2 LHX6 LHX8 LIF LIMA1 LIMK1 LIPA LMOD1 LNPEP LOXL1 LPAR4 LPCAT4 LRFN2 LRP4 LRRC10B LRRC15 LRRC25 LRRC8A LUZP1 LVRN LYPD6 LYPLA2 LYZL6 M6PR MADD MAF MAGOHB MAMDC2 MAN1B1 MAP2K7 MAP3K11 MAP6 MAP7D1 MAPK10 MAPK12 MAPK14 MAPKAPK2 MAPRE2 MARK1 MAVS MAZ MBD1 MBOAT2 MCL1 MDC1 MDGA1 MED14 MED15 MED20 MEGF8 MEGF9 MEMO1 METTL15 MFHAS1 MFN1 MICALL1 MIGA1 MKNK2 MKRN2 MLF2 MLLT6 MLX MOBP MOCS1 MRAP MRPL30 MRPL43 MS4A6A MSI1 MSL1 MSRB3 MTAP MTF1 MTFP1 MTUS2 MUL1 MXD4 MYO18A MYO1E MYO7A MYO9A MYT1 NAA25 NAA40 NAIF1 NATD1 NBEAL2 NBPF11 NBPF14 NBPF15 NCAM1 NCAM2 NCAN NCKAP5L NCKIPSD NCLN NCOR2 NDRG3 NDST1 NDUFA2 NECAB3 NECTIN2 NEDD9 NEU1 NFAM1 NHERF4 NHSL3 NIBAN2 NICN1 NIN NKX2-3 NLRC5 NLRP1 NOD1 NOTCH1 NOTCH2 NPL NPTX1 NRBF2 NRIP1 NRM NRP2 NRSN2 NRXN1 NSD2 NSUN4 NT5E NUDC NUP210 NUP50 OAZ2 OGA OGFR OLFML2A OPALIN OPCML OPHN1 ORC2 OTUB1 OVOL1 P2RX4 PABPC1 PACSIN3 PAFAH1B1 PAK3 PAN2 PAPOLB PARP11 PARP14 PCGF6 PCLO PCNX1 PCSK7 PDE1B PDE7B PDGFD PDIA3 PDK3 PDPK1 PDXDC1 PEAK1 PELI2 PES1 PFAS PGAP3 PGCKA1 PGP PHACTR3 PHF20 PHF23 PHOX2B PHYHIP PIK3C2B PIK3R5 PIP4K2B PKHD1 PKP1 PKP4 PLAGL1 PLCB3 PLCG1 PLEKHG5 PLK3 PLXNA1 PMM2 PODXL POFUT2 POLR3H PPAT PPIF PPIL2 PPM1H PPME1 PPP1CA PPP1R37 PPP2R1B PPP2R5C PPP4R3A PPP6R3 PPT1 PRELID2 PRICKLE2 PRKCA PRKCE PRKRA PROS1 PRSS35 PRX PRXL2A PSAPL1 PSG4 PSMB8 PSMB9 PSMD7 PSMD9 PSTPIP2 PTH1R PTPA PTPN1 PTPN18 PTPRB PTPRF PTPRT PUM1 PYROXD1 QRSL1 QSOX2 RAB11FIP5 RAB3D RAB3IP RAB6B RABEP2 RABL6 RACGAP1 RAF1 RALGPS2 RAP1A RAPGEF1 RAPGEFL1 RASGEF1A RASGRF1 RASGRF2 RASSF3 RBM20 RBM24 RBM7 RCN3 REEP3 RELL1 REST RET RETREG2 RETREG3 RFFL RFX3 RFXANK RGS4 RHOBTB2 RHOT2 RIMKLA RIN3 RIPOR2 RMND5A RNASEH2C RND2 RNF121 RNF144A RNF144B RNF39 RNF40 RP1 RPGRIP1L RPL28 RPS6KA1 RS1 RTP1 RUSC2 RYBP RYR2 S100A14 SAA4 SACK1F SAMD10 SAMD14 SANBR SARM1 SASH1 SCAF11 SCARB1 SCARB2 SCARF1 SCLY SCML2 SCN2B SCN4A SDC1 SEC14L2 SELENON SEMA4B SEMA4D SERTAD3 SET SETD6 SFXN2 SGO1 SGPL1 SGSM2 SH3BP4 SH3BP5L SHISA6 SHISAL1 SHTN1 SIM1 SIRT5 SIRT7 SIT1 SIX5 SLC16A6 SLC17A7 SLC1A5 SLC23A2 SLC24A2 SLC25A15 SLC25A35 SLC26A6 SLC27A4 SLC2A3 SLC35A4 SLC35C1 SLC37A2 SLC39A13 SLC39A7 SLC39A8 SLC39A9 SLC45A3 SLC46A3 SLC66A2 SLC67A2 SLC68A1 SLC6A17 SLC6A6 SLC71A2 SLC7A1 SLCO2A1 SLCO2B1 SLCO3A1 SLITRK6 SMAD4 SMARCD2 SMC2 SMG5 SMURF1 SNAI1 SNRPB SNX13 SNX18 SNX22 SNX24 SNX32 SORCS2 SORD SOX12 SOX30 SP5 SP7 SPACA9 SPRTN SPSB4 SPTB SPTBN2 SRF SRRM3 SRSF6 SS18 SSTR3 ST6GAL1 ST6GALNAC6 STAT2 STC1 STC2 STK32B STMN3 STX16 STX18 STX6 SULT4A1 SUN1 SUSD6 SUV39H1 SVIP SYDE2 SYN2 SYT14 SZRD1 TACC2 TAF4B TANC2 TAP2 TAT TBC1D1 TBC1D22B TBC1D8B TBX4 TCF20 TCTA TDG TEAD2 TEF TENT5A TEPSIN TGOLN2 THEM6 THEMIS2 THSD4 THTPA THY1 TJAP1 TLE3 TLK2 TM9SF4 TMBIM6 TMCC2 TMED9 TMEM101 TMEM120B TMEM132E TMEM161B TMEM168 TMEM170B TMEM177 TMEM198 TMEM201 TMEM229B TMEM63A TMEM86A TMF1 TMLHE TMPRSS4 TNFAIP1 TNFSF4 TNPO2 TOMM40 TOR2A TP73 TRAF6 TRAPPC14 TRAPPC6B TRIAP1 TRIL TRIM14 TRIM46 TRIM5 TRIM62 TRIM65 TRIM9 TRMT5 TSEN54 TSHZ2 TSLP TSNARE1 TSPAN12 TSTD2 TTC7A TTPA TUB TUBG1 TUFT1 TXNDC16 TYSND1 UBA52 UBAP2 UBASH3B UBE2G1 UBE2J1 UBE2L3 UBE2R2 UBN1 UBR7 UBTD1 UCK2 ULK3 UNC5C UNK USF1 USP2 USP45 USP46 UVRAG VANGL1 VAX1 VDR VEGFA VEGFB VPS37B VPS37C VSIR VTCN1 WARS1 WDR1 WDR5 WDTC1 WIPF2 WIZ XKRX XRCC3 YIPF6 YWHAG ZBED4 ZBTB11 ZBTB33 ZBTB34 ZBTB37 ZBTB4 ZBTB47 ZC3H11A ZC3H7B ZCCHC8 ZDHHC18 ZDHHC7 ZDHHC9 ZFHX2 ZFP62 ZFYVE1 ZMYM3 ZNF281 ZNF304 ZNF343 ZNF385A ZNF395 ZNF460 ZNF543 ZNF546 ZNF589 ZNF624 ZNF655 ZNF691 ZNF707 ZNF75D ZNF76 ZNF792 ZNF81 ZNF831 ZSCAN22 ZSCAN29 ZSWIM3
Column: mmc12.xlsx-Target_intersections-Unnamed_1
Caption: Multimedia component 12

Genes (916): AASS ABCB9 ABCC10 ABHD17C ABRAXAS2 ABT1 ACER3 ACP1 ACP3 ACSL1 ACVR1B ADAM15 ADAMTS8 ADCY9 ADIPOR2 ADRB1 ADRB2 ADRB3 AGO1 AGO3 AHCTF1 AKAP5 AKAP6 AKNA AKT2 ALDOC ALKBH1 AMD1 AMER3 AMMECR1L AMOT AMT ANAPC13 ANGPTL2 ANKRA2 ANKRD46 ANKRD49 ANKRD52 AP1S1 AP3M1 APBB3 APC2 APH1A APPBP2 ARG2 ARHGAP28 ARHGAP8 ARHGEF15 ARHGEF38 ARHGEF7 ARID5B ARK2C ARL4D ARL6IP6 ARMC8 ARPP19 ASAP1 ASH1L ASPNAT ATF7 ATG16L1 ATOSB ATP2A2 ATP7B ATP8B4 ATPAF1 ATXN7L2 ATXN7L3B AURKB AVEN B3GAT1 B3GAT3 B3GNT2 B3GNT7 B4GAT1 BACE2 BACH2 BAHD1 BBX BCL2L1 BCL7A BEGAIN BEND4 BIN3 BLOC1S5 BLTP3A BMP2 BMPR1A BRD3 BRF2 BTBD9 BTF3L4 BZW1 BZW2 C18orf21 C19orf47 C2 C3orf38 C3orf52 C8orf58 C9orf40 CACFD1 CACNA1D CACNA1E CACNB2 CACNG4 CADM2 CALD1 CALM1 CALN1 CANT1 CAP1 CAPN3 CARNMT1 CASK CASKIN1 CASP3 CBFA2T3 CBX2 CBX5 CCDC141 CCDC25 CCDC93 CCL22 CCL3 CCL3L1 CCL3L3 CCL7 CCND2 CCNF CCNG2 CCNY CCSAP CD164 CD200R1 CD86 CDC25B CDC34 CDCA8 CDH22 CDK6 CDKN1A CDV3 CDYL CEBPD CELF1 CEP120 CEP135 CEP20 CEP85L CERCAM CERS2 CERT1 CHD4 CHIC1 CHP1 CHRD CHST3 CHSY3 CHUK CIAO2A CILK1 CISH CLASP2 CLOCK CLP1 CNOT2 CNOT4 CNTRL COIL COL11A1 COL14A1 COL15A1 COL1A1 COL1A2 COL24A1 COL27A1 COL3A1 COL4A2 COL4A5 COL4A6 COL5A2 COL9A1 COL9A3 CPA4 CPD CPEB1 CPEB2 CPED1 CPSF4 CRCT1 CRTAM CRTAP CS CTIF CTNS CTPS1 CTPS2 CYP19A1 CYP46A1 CYP4F2 CYP8B1 CYTH3 DAPK1 DARS2 DCAF15 DCAF7 DCAF8 DCLRE1B DCPH1 DDI2 DDN DDTL DDX19A DDX19B DEFB119 DHX57 DIAPH2 DIPK2B DKK3 DLC1 DLGAP4 DLST DMP1 DMRT2 DNA2 DNAAF9 DNAJA2 DNAJB9 DNAJC1 DNAJC27 DNAL1 DOK3 DORIP1 DOT1L DPH1 DPH3 DPP3 DPYSL3 DSG3 DST DTX2 DUSP1 DUSP16 DUSP22 DUSP4 DUSP9 DYNC2LI1 DYRK1A DZIP1 E2F5 E2F6 EDA EDC4 EEA1 EEF2K EFHD2 EGLN2 EGR3 EIF2S2 EIF4G2 ELK4 ELP1 EMB ENTREP2 ENTREP3 EOGT EPB41L4A EPHA3 ERCC4 ERGIC1 ERO1A ERP29 ESPL1 ETNK1 EZH2 FAM120C FAM219A FAM43A FARP1 FAS FASLG FAXC FBN1 FBXL12 FBXO32 FGF11 FIGN FIGNL2 FKBP3 FKTN FMO4 FNDC3A FNIP1 FOXP2 FRMD4B FXN FXYD5 FZD3 G3BP1 GABBR2 GABPA GABRA6 GALE GALNT1 GALNT13 GALNT15 GALNT2 GALNT4 GAN GANAB GAS7 GCNT4 GDAP2 GEMIN7 GGA3 GHR GIPC1 GLRX GNAL GNAT1 GNG5 GNPTAB GNS GOLGA4 GOLGA7 GPAT3 GPAT4 GPCPD1 GPR132 GPR137 GPR156 GPR26 GPR63 GPX7 GRAMD2B GRID2IP GRIK2 GRK3 GRPEL2 GSG1L GSPT1 GTF2I GYG2 HABP4 HAND1 HAND2 HAS2 HBEGF HDLBP HDX HECTD4 HGF HIC1 HIF3A HIP1 HIPK2 HLF HMGA1 HOXA9 HOXB4 HOXC11 HSPA14 HTR1E HTR4 ICOS IDH2 IDS IGDCC3 IGF2BP1 IGF2BP2 IGLON5 IGSF1 IKZF2 IL10 IL13 IL6 INSR INTS2 INTS6L IPO11 IPO9 IQCB1 IRGQ ISLR ITGB8 ITPKC ITSN1 KANK4 KATNAL1 KATNBL1 KCMF1 KCNC1 KCNC2 KCNC4 KCNJ11 KCNK6 KCNQ4 KCTD10 KCTD16 KCTD17 KIAA0930 KIAA1549 KIAA1958 KIF21B KIF2A KLF8 KLF9 KLHDC8B KLHL13 KLHL23 KLK10 KMT2A KMT2B KMT2D KREMEN1 LBR LEPROTL1 LGR4 LIMD1 LIMK2 LINGO1 LIPH LIPT2 LLGL2 LMO4 LOXL3 LOXL4 LPCAT1 LRATD2 LRFN4 LRIG1 LRIG2 LRIG3 LRP6 LRRC20 LRRFIP1 LRTOMT LSM11 LYVE1 MACF1 MAN2A2 MAP3K13 MAPK11 MAPK6 MAPK8 MAPKBP1 MARCKSL1 MARS2 MATCAP1 MBTPS2 MDFI MDM4 MED28 MED6 MED8 MEF2C MEGF11 MEIS3 MEX3A MFAP3L MFSD8 MGLL MICAL3 MIEF1 MIEF2 MIOS MLXIP MMGT1 MNT MON2 MOSMO MRS2 MSR1 MTDH MTHFR MTMR12 MTPN MVB12B MXD1 MYCBP MYCL MYCN MYO1F MYRIP NAA15 NAA20 NAA30 NAB1 NAGA NAP1L1 NARS2 NAV1 NCOA1 NCOA3 NDST2 NDST3 NEK3 NEK9 NGF NHLRC3 NID2 NKD1 NLGN2 NLK NLN NME4 NME6 NME9 NMNAT2 NNT NPEPL1 NRARP NRAS NRK NRTN NSD1 NSMCE2 NTN1 NTRK3 NUP98 NXT2 NYNRIN OLFM4 OLR1 OPA3 OPRM1 OSMR OSTF1 OTOF OTUD3 P2RX1 P4HA2 PAFAH2 PAK1 PALM3 PANX2 PAPPA PARD6B PARP16 PARP8 PARS2 PATL1 PAX3 PBX1 PBX2 PBX3 PCGF3 PCYT1B PDGFB PDHB PDLIM7 PDP2 PDPR PEX11B PGRMC1 PHF8 PIAS4 PIGA PIGU PIK3IP1 PLA2G15 PLA2G3 PLCB2 PLCB4 PLCXD3 PLD3 PLEKHG6 PLEKHG7 PLEKHH1 PLEKHO1 PLPP5 PLPP6 PLSCR3 PLXNA2 PLXNA4 PLXNC1 PLXND1 PMAIP1 PNKD POGZ POLL POLQ POLR2D POLR3A POLR3D POM121 POM121C POTEM POU2F2 PPARGC1A PPARGC1B PPP1R15B PPP2R2A PPP3R1 PPT2 PRDM5 PRKAB2 PRKAR2A PRLR PRPF38B PRR14L PRR18 PRRX1 PRSS22 PSORS1C2 PTAFR PTPRO PTPRU PUDP PURG PXDN PXMP4 PXT1 PYGO2 RAB11FIP4 RAB14 RAB15 RAB3GAP2 RAB40C RAD9A RAG1 RALB RALGAPB RALGPS1 RAMAC RANBP2 RASGRP1 RB1 RBFOX1 RBMS1 RBMS2 RBPJ RCN1 RCOR3 RDH10 REEP1 RFX6 RGS16 RGS6 RIMOC1 RIOK3 RMI2 RNF170 RNF20 RNF38 RNF5 RNF7 RNF8 RNFT1 RNMT RORC RPP14 RPUSD2 RPUSD3 RRP1B RTCA RTKN RTL3 RTL9 RUNX1T1 S100A8 SAMD4B SAMTOR SBK1 SCYL3 SDK1 SDR42E1 SEC14L1 SEC16B SEC24C SECISBP2L SELENOT SEMA3F SEMA4G SENP2 SENP5 SERF2 SERPINB9 SFMBT1 SFT2D3 SGCD SIGLEC14 SIX4 SKIDA1 SKIL SLC10A7 SLC12A5 SLC12A9 SLC16A10 SLC16A14 SLC16A9 SLC1A4 SLC20A1 SLC22A23 SLC25A18 SLC25A24 SLC25A27 SLC25A32 SLC25A4 SLC25A40 SLC26A9 SLC29A3 SLC30A4 SLC30A6 SLC31A2 SLC35B1 SLC35D2 SLC45A4 SLC52A3 SLC5A6 SLC5A9 SLC60A1 SLC66A1 SLC6A1 SLC6A5 SLC7A14 SLC9A9 SLCO5A1 SLF2 SLK SMAP1 SMAP2 SMARCC1 SMIM3 SMUG1 SNAI3 SNAP23 SNN SNX11 SNX16 SNX30 SNX6 SOCS7 SORBS2 SOWAHA SOX13 SP8 SPINDOC SPRED2 SPRYD4 SPRYD7 SPTBN1 SPTBN4 SREK1 SRGAP1 SRGAP3 SRSF8 SSH1 ST3GAL1 ST7L STAB2 STARD3NL STARD9 STEAP2 STEAP3 STIMATE STK24 STK40 STRN STX17 SUCLG2 SULF1 SULF2 SUOX SUPT4H1 SURF4 SVIL SWT1 SYNC SYNCRIP SYNJ2BP SYT1 SYT11 TAF5 TARBP2 TASOR TBC1D12 TBC1D13 TBKBP1 TBX5 TEAD1 TEAD3 TECPR2 TENM2 TENT2 TEX261 TFAP2A TGDS TGFBR3 THAP9 THOC2 THRA THRB THRSP TLNRD1 TMC7 TMED5 TMEM143 TMEM167A TMEM178B TMEM234 TMEM255A TMEM41A TMEM65 TMPO TMPPE TMPRSS2 TMTC3 TNFSF10 TNFSF9 TOB2 TOPBP1 TOR1AIP2 TPM3 TPP1 TRABD TRANK1 TRAPPC1 TRIM13 TRIM33 TRIM41 TRIM67 TRIOBP TRMT13 TSC1 TSC22D2 TSPAN18 TSPAN2 TSPEAR TSPYL5 TTC14 TTC31 TTC39C TTL TTLL4 TTLL6 TUBB4A TUSC2 TUT4 TXLNA TXLNG UBA1 UBE2G2 UBFD1 UBXN4 UFM1 UGCG UHRF2 UNC5A USP21 USP24 USP32 USP44 USP47 USP6 UTP15 UTRN VASH2 VCL VEZT VLDLR VPS25 VPS26B VPS33A VSNL1 VSTM5 WARS2 WASHC4 WASL WDR37 WDR73 WIPI2 WNT1 XK XKR8 XPNPEP1 XYLT1 YAF2 YAP1 YBX2 YPEL2 YTHDF3 ZBTB10 ZBTB26 ZBTB5 ZBTB8B ZC3H3 ZCCHC3 ZCCHC9 ZFYVE16 ZFYVE26 ZNF197 ZNF200 ZNF202 ZNF215 ZNF24 ZNF275 ZNF280B ZNF282 ZNF322 ZNF341 ZNF354A ZNF362 ZNF410 ZNF512 ZNF516 ZNF566 ZNF583 ZNF587 ZNF641 ZNF689 ZNF783 ZNF784 ZNF879 ZZZ3
Column: mmc12.xlsx-Target_intersections-Unnamed_2
Caption: Multimedia component 12

Genes (1035): ABCC9 ABCD2 ABI2 ACBD3 ACOT12 ACRV1 ACTL7A ACVR1 ACYP1 ADAM10 ADAM20 ADAMTSL3 ADD3 ADGRG6 ADGRL3 AFF1 AGFG1 AGL AGPAT5 AGTR1 AHCYL2 AHRR AICDA AIMP1 AKAP10 AKTIP AMBN AMZ1 ANKRD10 ANKRD12 ANKRD17 ANKRD40 ANKRD6 ANO5 ANTXR1 ANXA2 AP1S2 APAF1 APBB2 AQP4 ARFGAP3 ARFIP1 ARHGAP18 ARHGAP29 ARHGAP5 ARID2 ARID4A ARL15 ARL2BP ARL5B ARL6IP5 ARL8B ARMC2 ARPC3 ARRB2 ARRDC2 ARVCF ASAP2 ASF1A ASTN1 ASTN2 ATF3 ATF7IP2 ATG3 ATP11B ATRNL1 AZIN1 BACE1 BAG5 BAIAP2L1 BCL10 BCL11A BCORL1 BDNF BDP1 BET1 BHMT2 BICD2 BIRC3 BMAL1 BMP2K BNIP3L BOC BPIFB2 BRD1 BTBD1 C10orf90 C1QL2 C2orf80 C3orf18 C6orf89 C8orf44-SGK3 C9orf78 CA13 CA6 CAB39 CACNA1C CACUL1 CAMTA1 CAND1 CARD10 CARD11 CARD6 CARHSP1 CATSPER2 CBFA2T2 CBR4 CCDC170 CCDC82 CCDC91 CCN1 CCPG1 CCR9 CCSER2 CD109 CD274 CD36 CD47 CD58 CD99L2 CDC37 CDC42EP4 CDC42SE2 CDC73 CDH6 CDKL2 CDKN1B CDX1 CEBPB CELF4 CEP41 CEP63 CEP68 CEP83 CERS6 CHAF1A CHCHD7 CHD6 CHD8 CHSY1 CHURC1 CKAP5 CLCC1 CLCN3 CLCN4 CLDN8 CLDND1 CLIC4 CNGB3 CNIH1 CNMD CNTLN CNTN3 CNTN4 COL21A1 COL4A4 COL7A1 COLGALT1 COPS3 COX11 CPA3 CREBRF CREBZF CSF1R CSF2RB CSMD1 CSMD3 CSNK1A1 CSNK1G2 CSRNP2 CTCFL CTLA4 CTNNA3 CTNND1 CTTNBP2NL CUX1 CYP2C9 CYP2U1 CYP7B1 DACH1 DBF4 DCAF17 DCDC1 DCK DCLRE1A DCP2 DCUN1D4 DDAH1 DDX17 DDX3Y DDX43 DEK DENND1B DET1 DEUP1 DGKB DHFR DHX40 DIPK1A DIPK2A DIXDC1 DMAC1 DNAJB1 DNAJB7 DNAJC18 DNAJC19 DNTTIP1 DOK6 DPP10 DPY19L1 DPY19L4 DRD1 DSG2 DTNA DUSP14 DYNC1I1 DYRK3 EBF1 EBF3 ECT2L EEF2 EEIG2 EEPD1 EGFR EHD1 EID2 ELAVL2 ELF1 ELK3 ELMOD1 ELOC ELOVL2 EMP2 EMSY EN2 ENSA ENTHD1 EPAS1 EPB41L4B EPM2A EPS8 EPYC ERI1 ETV1 EYA1 EYA4 F13A1 F2RL2 F3 FAM117B FAM120A FAM133A FAM133B FAM168A FAM177A1 FAM199X FAM3C FAM76A FAM76B FAM8A1 FAM91A1 FANCD2 FANCF FAR1 FBLN1 FBXL17 FBXO11 FBXO33 FBXO48 FCHSD2 FEM1C FEZ2 FGF2 FGF7 FGF9 FGL2 FHIP2A FLT1 FMNL2 FMO5 FNBP1L FOS FOXE1 FOXO3 FRZB FSTL5 FUBP1 FUT9 FXR1 FYRD1 G2E3 G3BP2 GAB3 GABARAPL1 GABRA1 GABRA4 GADL1 GALT GATA3 GATAD2B GBA2 GCSAM GFI1 GFPT1 GJA5 GLCCI1 GLG1 GLIPR1 GLRA3 GLUL GMCL1 GMNN GNA13 GNAS GOLGA3 GOLPH3L GPD1L GPM6A GPM6B GPR85 GPRIN3 GPSM2 GREM1 GRIP1 GSK3B GSTCD GTF2H3 GUCY1B1 GYG1 H3-3A HAL HAUS3 HAUS6 HBP1 HBS1L HDAC2 HDAC4 HDAC9 HECW1 HECW2 HEMK2 HERC2 HERC4 HEXIM1 HHIP HIF1A HIPK1 HLTF HMGCS1 HNRNPA3 HNRNPU HORMAD2 HPSE2 HSDL1 HTATSF1 HYCC1 IAPP ICA1L ICOSLG IFNLR1 IFT38 IGF2 IGFBP5 IKBIP IL17RB IL17RD IL1RAP IL36G IL6ST IL7 ILF3 INKA2 INPP4A INPP5D INSIG2 IPCEF1 IRF2BP2 IRF8 ITGAV ITGB1BP1 ITK JADE1 JAK2 JARID2 JCAD JCHAIN KALRN KANSL1 KANSL1L KAT2A KAT6A KBTBD11 KBTBD2 KCNIP4 KCNJ1 KCNJ3 KCNN3 KCTD14 KCTD3 KCTD5 KCTD7 KCTD9 KDM2A KDM5A KDM5B KDM6A KIAA0825 KIF20B KIF26B KIF3A KLHDC1 KLHL28 KLHL32 KLHL4 KLHL42 KLHL5 KLHL8 KLRC3 KRAS KRCC1 KRT222 KSR1 LCA5 LDLRAD4 LDLRAP1 LEMD3 LGALSL LGSN LIMCH1 LIN7C LIN9 LNPK LNX2 LPAR1 LPAR6 LPIN1 LRAT LRCH2 LRIF1 LRP12 LRP1B LRRC49 LRRC70 LRRTM2 LRRTM4 LSM14A LUZP2 LYRM2 LYSMD3 LZTFL1 MACC1 MACROH2A1 MAFB MAP2 MAP3K14 MAP3K7 MARCKS MARF1 MASTL MATR3 MBNL2 MCFD2 MCM8 MED13L MEF2A MEGF10 MEIS1 METAP2 METTL9 MEX3B MEX3C MFAP3 MGAT2 MGP MIDN MIER1 MIER3 MITF MKLN1 MMD MMP16 MMUT MON1A MORC3 MPEG1 MPHOSPH9 MRPL18 MRPS10 MRPS14 MRPS25 MRPS27 MSH6 MSL3 MTNAP1 MTREX MTURN MYB MYBL1 MYLK MYO10 MYO1B MYO1D MYOZ2 MYPN N4BP1 NAA50 NAALADL2 NAMPT NARS1 NAV3 NDFIP1 NDP NEUROG2 NF1 NFASC NFATC2IP NFIA NFIX NFYA NFYC NGEF NIPBL NKAIN2 NKTR NKX3-1 NMT2 NPAP1 NR1D2 NR1H3 NR2C2 NR2F2 NR3C2 NR4A3 NSD3 NTRK2 NUDT12 NUDT4 NUFIP1 NUFIP2 NUP43 OGN OLFM3 OLFML3 OOEP OSBPL2 OSBPL8 OSTM1 OTUD4 OTUD7B OTULIN OTULINL OXR1 PABIR3 PAK2 PAK5 PALS1 PAM PANK1 PAPOLG PAQR3 PARD3B PATJ PAWR PAXBP1 PBRM1 PCCA PCDH18 PCDH9 PCDHA1 PCDHA10 PCDHA11 PCDHA12 PCDHA13 PCDHA2 PCDHA3 PCDHA4 PCDHA5 PCDHA6 PCDHA7 PCDHA8 PCDHA9 PCDHAC1 PCDHAC2 PCDHB10 PCGF5 PCSK6 PDE11A PDE3A PDE4D PDK1 PDK4 PDS5A PDS5B PDSS2 PEA15 PEG3 PELI1 PELO PER2 PERP PF4V1 PGAP1 PHF14 PHF6 PICALM PID1 PIGN PIK3CA PIK3R1 PIK3R3 PITX2 PIWIL3 PLAG1 PLEKHA1 PLEKHB2 PLN PLS1 PMP22 PODN POLE3 POLR2C POMP PPHLN1 PPP1R12A PPP1R17 PPP1R3A PPP1R9A PPP2CB PPP2R5E PRDM15 PRKACB PRKAR1A PRKCI PRKD1 PRKDC PRP4K PRPF39 PRPF40A PRR16 PRRG1 PSIP1 PSME4 PSTK PTBP2 PTN PTPN11 PTPN2 PTPN21 PTPRG PTPRQ PUS7 QSER1 RAB1A RAB30 RAB34 RAB3B RAB3GAP1 RAB5C RAB6A RABGAP1 RAC1 RAD1 RAD18 RAD21 RAD23B RANBP10 RAP1B RAP2A RAPGEF2 RAPGEF6 RAPH1 RBBP6 RBM26 RBM47 RBM4B RBMS3 RBP2 RC3H2 RCBTB2 RCHY1 RCN2 RCOR1 RECK REDIC1 RELA RELCH REPS2 REV3L RFK RFPL2 RFPL3 RFX7 RGL1 RGP1 RGS13 RHEB RHOBTB1 RHOT1 RIMS2 RLIG1 RLIM RMC1 RND3 RNF111 RNF123 RNF135 RNF146 RNF149 RNF166 RNF19A RNF2 RNF213 RNGTT RP2 RPA1 RPE RPRD2 RPS6KB1 RPTOR RRP15 RSRC2 RSRP1 RSU1 RTF1 RTKN2 RUNX2 RXRA S1PR1 SACM1L SALL1 SAMD5 SAMHD1 SARAF SATB1 SCAMP1 SCG2 SCN1A SCN2A SCN7A SCN9A SCRN3 SDCBP SEC61A2 SEC63 SELENOI SEMA3A SEMA5A SEMA6D SENP6 SEPHS1 SERINC1 SERINC3 SERPINA10 SERTAD2 SESN3 SETX SF3B1 SGCB SGCZ SGIP1 SGK3 SGTB SH3D19 SH3PXD2A SHANK2 SHOX SINHCAF SIRT1 SKI SLA SLC11A2 SLC12A6 SLC1A3 SLC20A2 SLC24A3 SLC25A36 SLC26A11 SLC33A1 SLC35B4 SLC35E2B SLC35F2 SLC35F5 SLC35F6 SLC38A2 SLC39A10 SLC5A7 SLC7A11 SLFN11 SLITRK4 SMAD1 SMAD5 SMARCA1 SMARCA4 SMNDC1 SMTNL1 SMURF2 SNRPN SNURF SOCS5 SOCS6 SORCS1 SOS1 SOX1 SOX10 SOX9 SPAST SPI1 SPIN1 SPIN2A SPIN2B SPIN3 SPIN4 SPMIP4 SPOCK1 SPRED1 SPTSSA SPTY2D1 SRSF1 SSH2 SSR1 SSU72 SSX2IP ST8SIA2 ST8SIA3 STAC STAG2 STARD5 STARD8 STEAP4 STK38L STON1 STRN3 STS SUFU SYNE2 SYNRG SYPL1 SYT10 TAF12 TAPT1 TBC1D14 TBC1D15 TBC1D20 TBC1D23 TBC1D4 TBCK TBK1 TCAIM TCF12 TCF4 TCF7L2 TCIM TCP11L2 TDO2 TDRD9 TENM1 TENM3 TENT4B TERF1 TET1 TFAP2B TFDP2 TGFBR2 THAP6 THSD7B THUMPD3 TIMM8A TINAG TIPARP TLE4 TLL1 TM6SF1 TM9SF3 TMED2 TMEM144 TMEM178A TMEM202 TMEM237 TMEM245 TMEM250 TMEM33 TMEM47 TMX3 TNFAIP8 TNKS TNPO1 TNRC6C TOGARAM1 TOMM20 TOMM34 TPD52 TPGS2 TPM1 TPRKB TRAF3 TRAM1 TRAPPC13 TRIM2 TRIM23 TRIM32 TRIM36 TRIM44 TRIP13 TRMT6 TRMT9B TRPM8 TRUB1 TSHZ3 TSPYL6 TSSK1B TVP23B TWF1 TWSG1 TYRP1 TYW3 UACA UBA6 UBE2D3 UBE2H UBL3 UBQLN1 UBQLN2 UBR3 UBTD2 UBXN2B UBXN8 UNC13C UNC80 UPF2 UPP2 UQCR11 UQCRB USF3 USH2A USP14 USP15 USP31 USP33 USP43 USP48 USP9X VAPA VMA21 VPS13A VPS18 VSIG1 VTI1A VWA8 WBP1L WDFY1 WDR17 WDR33 WDR45 WDR72 WDR82 WEE1 WNK1 WNT5A WSB1 WTAP WWC1 XAF1 XIAP XKR4 XPO4 XPR1 YME1L1 YTHDC2 ZBTB18 ZBTB21 ZBTB41 ZC2HC1B ZC2HC1C ZDBF2 ZDHHC17 ZDHHC2 ZDHHC20 ZFAND5 ZFAND6 ZFP3 ZFP36L2 ZFP69 ZHX2 ZIC3 ZKSCAN1 ZKSCAN8 ZMAT4 ZMYM4 ZMYM5 ZMYND11 ZNF143 ZNF160 ZNF211 ZNF260 ZNF273 ZNF28 ZNF300 ZNF320 ZNF33A ZNF385D ZNF43 ZNF431 ZNF468 ZNF470 ZNF492 ZNF502 ZNF507 ZNF518B ZNF528 ZNF561 ZNF562 ZNF611 ZNF621 ZNF626 ZNF664 ZNF665 ZNF678 ZNF680 ZNF681 ZNF701 ZNF703 ZNF714 ZNF721 ZNF737 ZNF761 ZNF765 ZNF83 ZNF845 ZNF860 ZNF91 ZNF98 ZSCAN31 ZSWIM2 ZWILCH ZXDB
Column: mmc12.xlsx-Target_intersections-Unnamed_3
Caption: Multimedia component 12

Genes (9): ADCY1 AGO2 BAZ2A BMPR2 CEP85 GRHL1 NXF1 TMPRSS13 ZBTB7A
Column: mmc12.xlsx-Target_intersections-Unnamed_4
Caption: Multimedia component 12

Genes (7): CDC50A HOXA1 ICMT PPP3CA RAVER2 RRAGD TRIB1
Column: mmc12.xlsx-Target_intersections-Unnamed_5
Caption: Multimedia component 12

Genes (7): AP1AR CTDSPL CYP26B1 DESI2 FZD5 PPP1CB SLC44A1
Column: mmc12.xlsx-Target_intersections-Unnamed_6
Caption: Multimedia component 12

Genes (207): ABCC5 ACER2 ACSL6 ADAM9 ADAMTS14 ADAMTS15 ADPRH AEN AIFM1 AKAP19 ALPK3 APBA1 ARFGEF3 ARID3A ARID3B ARRDC4 ASIC1 ATL2 ATP2B4 ATXN1 ATXN7L3 BSN BTG2 BTN2A1 CASP2 CCDC71L CCNJ CCR7 CDC14B CDC42SE1 CEMIP2 CEP164 CGNL1 CLDN12 CMTM6 COL4A1 CPEB3 CPM CRB2 CREB3L2 CREM CRY2 CSNK2A1 CSRNP3 CTSC DAGLA DENND11 DENND6A DIP2A DOCK3 DPF2 DTX4 DUSP6 DUSP7 DVL3 EDN1 EFCAB14 ELF4 ELOVL4 EPHA4 EPHA7 ERCC6 FAM222B FAM234B FBXL19 FBXO45 FBXW2 FGF5 FHIP2B FMO2 FRAS1 FRMD5 FZD4 GAB2 GFOD1 GJC1 GK5 GLS GPATCH3 GPC4 GREB1 GXYLT1 HIC2 HIF1AN HK2 HMGA2 HOXD1 HSPB2 IGF2BP3 INO80D IQSEC2 ITGA1 ITGB3 JOSD1 KCTD15 KCTD21 KLHL6 LBH LIMD2 LIN28A LMLN MAP3K1 MAP3K3 MAP3K9 MAPK1IP1L MASP1 MAT2A MEF2D MEIS2 MGAT4A MIB1 MIDEAS MLLT10 MMP11 MSN MTUS1 NCK2 NEFM NIPA1 NIPAL4 NKAPD1 NKIRAS2 NOL4L NUMBL ONECUT2 OSBPL9 PACS2 PARM1 PCTP PGM2L1 PI4K2B PLAGL2 PLEKHA8 POGLUT1 PPARA PPP1R12B PPP1R16B PRDM1 PRDM2 PRKAA2 PRMT2IP RAB22A RAB8B RASL10B RBFOX2 RBM38 RBPMS RFX5 RIMS3 RNF217 RNF44 RRM2 RUFY3 SBNO1 SCD SCN4B SCN5A SCRT2 SCUBE3 SEC31B SEMA4C SEMA4F SH2B3 SIRAL2 SLC31A1 SLC38A9 SLC4A4 SLC7A6 SLC8A2 SMC1A SMCR8 SNX27 SOCS4 SPEG SREBF2 SRGAP2 STARD13 STAT3 STOX2 STRBP STX3 SYT2 SYT7 TAF9B TET3 TGFBR1 TIMM17B TMEM121B TNFAIP3 TNFRSF1B TP53 TRIM71 TRPM6 UGGT1 USP12 USP38 VANGL2 WAPL WDR26 ZNF473 ZNF512B ZNF518A ZNF697 ZNF710 ZNF740 ZSWIM4 ZSWIM5
Column: mmc12.xlsx-Target_intersections-Unnamed_7
Caption: Multimedia component 12

Genes (146): ABAT ACTR8 ADH1B AGTRAP ANAPC16 ANKRD44 ANTXR2 AP4E1 APC ASPH ATP10D ATRX BCL2 BCL2L2 BCLAF3 BIN2 BPNT2 BTN2A2 C19orf12 C5orf24 CARS2 CBFB CCDC126 CD84 CDK19 CNOT6 COL4A3 CREB1 CREB5 CYFIP2 DCAF10 DRP2 E2F3 EDEM1 EIF5A2 ELAVL4 ELOVL6 ENPP1 ENTPD3 ENTPD4 ERBB4 ERMP1 ESRRG ETS1 ETV3 FOSL2 FOXK1 GABRB2 GABRP GCNT1 GRIN2A GRSF1 HADHB HIVEP2 HMGB3 HMGCR HNRNPA2B1 IGSF11 INTS6 KCNA1 KDM7A KLF3 LCLAT1 LHX9 LIFR LIG4 LONRF2 LURAP1L MAP3K10 MARK2 MBNL3 METTL21A MS4A3 NR5A2 NRG3 NSL1 NT5DC1 PAPOLA PCDH7 PDE7A PGRMC2 PHC2 PHF20L1 PLCB1 PPM1A PPP2CA PROX1 PRRC1 PTBP3 PTPRJ RAPGEF4 RAPGEF5 RASAL2 RBAK RHOQ RIT1 RORA RREB1 SATB2 SECISBP2 SEL1L SETD7 SLC25A53 SLC4A10 SMG1 SNTB2 SORT1 SOX11 SP1 SP3 ST18 ST8SIA4 STXBP5L SUZ12 SYVN1 TADA2B TAF5L TLCD5 TMEM123 TMTC2 TNRC6B TOX TP53INP1 TRPS1 TSPAN14 TXNRD1 UBE2W USP37 USP8 UST VEZF1 VPS36 VPS4B YES1 ZBTB38 ZC3H12B ZEB2 ZMYM2 ZNF12 ZNF148 ZNF236 ZNF254 ZNF618 ZNF704 ZNRF3 ZSWIM6
Column: mmc12.xlsx-Target_intersections-Unnamed_8
Caption: Multimedia component 12

Genes (187): AAK1 ABHD2 ACTA1 ACTR10 ACTR2 ADAMTS1 ADAMTS5 ADAMTS6 AFDN AFF2 AFF4 AGO4 ANKFY1 ARHGAP20 ARL5A ASXL1 ATAD2B ATP2B1 ATP6V1C1 ATP6V1G1 BCAP29 BLOC1S6 BNC2 BRWD3 BSDC1 BTBD3 C1GALT1 C1orf21 C6orf120 CACNB4 CALU CBL CCND1 CCNT2 CDIN1 CDK14 CELF2 CEP350 CFL2 CHD7 CLCN5 CLDN1 CLINT1 COL19A1 CTDSPL2 CTHRC1 DCUN1D2 DCUN1D3 DMD DMTF1 DPH6 ECHDC1 EDEM3 EHF ELL2 ENTPD7 ETNK2 EXOC5 EZH1 FAM135A FBXO22 FBXO30 FGD6 FOXP1 FREM2 FRS2 GALC GATM GDF6 GDPD1 GOLT1B GPR137C GRIN3A HCFC2 HECTD2 HELZ HOOK1 HS2ST1 IFT80 IGDCC4 IGF1 IKBKE INPP5A IRS2 KDM3A KMT2E KPNA1 L2HGDH LAMP2 LMX1A LPGAT1 LRRC17 LRRC59 LTN1 LUC7L3 MAP3K2 MAP4K3 MAP4K4 MBD2 MBTD1 MGA MMS22L MOB4 MYO5B NAPEPLD NEDD4L NFAT5 NHLRC2 NOVA1 NPHP3 NRCAM OSBPL11 OSBPL3 PAG1 PALD1 PALLD PCDH19 PCDH20 PDCD4 PDE12 PDLIM5 PEG10 PHACTR2 PHC3 PITPNM3 PKIA PKN2 PLD5 PPTC7 PSD3 PSKH1 PTPRD PURB PUS7L RAB11FIP2 RABEP1 RC3H1 RDX RICTOR RPS6KA3 RSPO2 RUFY2 S100PBP SAMD12 SAP30L SEC14L5 SIM2 SLAMF6 SLC2A12 SLC30A7 SLC4A7 SMARCAD1 SMIM13 SOCS1 SOX6 SPATA2 SPIRE1 STXBP5 STYX SUB1 TAB2 TIA1 TMEM26 TMOD2 TRAK2 TRHDE TRMT1L TULP4 UBN2 UFL1 ULK2 VCF1 VGLL3 WDFY3 WNK3 XRN1 YWHAE YWHAZ ZBTB39 ZC3H6 ZFHX4 ZNF10 ZNF248 ZNF318 ZNF451 ZNF644 ZPLD1
Column: mmc12.xlsx-Target_intersections-Unnamed_9
Caption: Multimedia component 12

Genes (59): ABL2 ACVR1C ACVR2A ACVR2B AKT3 ATP2B3 ATXN1L BACH1 BCAT1 BRWD1 CCNJL CD59 CHD9 CNOT6L CPEB4 CYB561D1 DCX DICER1 DYRK2 E2F2 ENTPD1 FNDC3B FOXN3 IL6R KHNYN KIF1B KLHL24 KLHL31 KPNA4 LCOR LCORL LIN28B LPP MECP2 NEMP1 NEO1 NEXMIF NFIB OTUB2 POU2F1 PRTG PTAR1 QKI SESTD1 SH3TC2 SLC6A15 SMAD2 SNX1 SREK1IP1 SWSAP1 TAOK1 TET2 THBS1 TMEM135 VAV3 VCPIP1 YOD1 ZKSCAN5 ZNF652
Column: mmc12.xlsx-Target_intersections-Unnamed_12
Caption: Multimedia component 12

Paper: PMC9718249
